Paper: PMC10020432
Gene lists read by software from the paper's tables and supplementary files (Rummagene). Names were converted to human gene symbols, whatever the organism studied; row order is not kept.

Column: 41598_2023_Article_31443.nxml--Genes
Caption: After seeding of HepG**2**  Sequences of primersβ-actinCaspase-3Caspase-7P53Bcl-2BaxABCB1ABCC1ABCC2ABCC3ABCC4ABCC5ABCG2NRF2PD-1MT1MT2MT3
Genes (10): ABCB1 ABCC1 ABCC2 ABCC3 ABCC4 ABCC5 ABCG2 BCL2 MT3 TP53
